Source: Rummagene, which extracts columns of genes from supplementary tables. Genes are given as human symbols even where the study used another organism, and not in the table's order.

Genes (543): ABCG2, ABHD11, ACAD8, ACAD9, ACADVL, ACBD5, ACCS, ACOT4, ACP5, ACSS3, ADAP1, ADARB2, ADCK1, ADD1, ADHFE1, ADISSP, ADSS2, AFG2B, AGA, AK5, AKIP1, ALDH16A1, ANGPT1, ANKRD55, ANXA4, APOBEC3A, APOLD1, ARAP1, ARHGAP26, ARMC7, ASPH, ATAD3B, ATF6, ATG12, ATG3, ATG9B, ATP1B1, ATP1B2, ATP5MC1, ATP5PD, ATPAF1, AUTS2, AZI2, BAG1, BAG3, BAK1, BAP1, BBIP1, BET1L, BICDL1, BIK, BIN1, BOP1, BRD2, BTRC, C5orf22, C9orf72, CASP8, CCDC122, CCDC170, CCDC62, CCDC93, CCR3, CCSER2, CCT8, CCZ1B, CD200, CD200R1L, CD300LB, CD300LD, CD300LF, CD302, CD70, CDC20, CDK11B, CDKL1, CDYL, CELA1, CELSR2, CENPU, CEP295, CHCHD1, CHD2, CLEC10A, CLHC1, CLIC4, CMTR2, CNR2, COL18A1, COL5A3, CPNE2, CPSF2, CPSF6, CRAMP1, CREB3L4, CREB5, CRIP1, CRY2, CRYZL1, CSF3R, CSNK2A1, CSRP1, CSTB, CTC1, CTH, CTSB, CTSC, CTSH, CTSK, CUBN, CUL4A, CYB5D1, CYP27B1, CYP2S1, CYSLTR2, CYTH1, DAPK2, DBN1, DCAF6, DCTN5, DDIT4L, DEAF1, DIAPH1, DLEC1, DNA2, DNAJB14, DNTTIP2, DRAP1, DRC1, DSP, DVL2, ECHDC1, ECI1, EHD4, EIF4A1, EIF4A3, ELOVL6, EMC1, ENTPD5, EPHB6, EPN1, ERAP1, ERAP2, ESS2, ETV6, EVL, EWSR1, EXOC1, EXOC6B, EXOC7, EXOC8, EXOSC6, EXOSC9, F7, FAM117B, FAM50B, FASTKD1, FBLN5, FBXW4, FCER1A, FCGR2B, FGFR1, FHIT, FHL3, FLACC1, FMO5, FPR2, FXYD7, FZD1, FZD3, GAD1, GATA2, GATM, GCC1, GCLC, GEMIN4, GIT1, GLI3, GMEB2, GMPR, GNAS, GNE, GOLIM4, GP9, GPAT3, GPD2, GPI, GPR132, GPSM3, GRHPR, GRK2, GRPEL1, GRPEL2, GSTM4, GSTO1, H4C11, H4C2, HACD4, HBD, HBG1, HIPK2, HLA-C, HLA-DMA, HLA-DQA1, HLA-DRB5, HMGN2, HMMR, HNRNPLL, HPGD, HPS4, HSD17B12, HSDL1, HSPB1, HYDIN, ICAM5, IDO1, IFI30, IFIT1, IFIT1B, IFNAR2, IFT38, IFT54, IKBIP, IKBKB, IKBKE, IL18RAP, IL32, IL33R, IL5RA, IMPDH2, INO80B, INPP5A, INSL3, INTS4, IRF7, ISOC1, ITGAD, ITGAX, ITGB2, JAZF1, JHY, KAT8, KAZN, KCNJ11, KCNQ5, KLF13, KLHL25, KLRK1, KMO, LAX1, LGALS12, LGALS9, LILRA6, LILRB2, LILRB3, LIN7A, LIPA, LLGL1, LMOD1, LPAR1, LPIN1, LRPAP1, LRRC61, LSM7, LYZ, MAF, MAML1, MAP1LC3A, MDM4, MED16, METAP1D, MFN2, MGST2, MICALL1, MICU3, MILR1, MLH1, MMUT, MOB2, MRPL27, MRPL3, MRPL37, MRPL45, MRPS15, MRPS30, MRPS6, MSH2, MTSS1, MXI1, MYCBPAP, MYL6, MYO5A, NAA38, NACC2, NAPSA, NBN, NBPF1, NBPF11, NCOA4, NDUFV3, NEK6, NF2, NHSL3, NID1, NIPSNAP1, NME3, NME8, NMT2, NOB1, NOD2, NOP56, NOTCH1, NPL, NQO2, NR1D2, NT5C2, NTSR1, NUAK2, NUB1, NUGGC, NUP133, NUP50, NXPE3, OARD1, OLFM4, OPA1, OPLAH, OPTN, OR52K1, ORC2, ORM1, OSBP2, OSBPL9, OTUD1, PARP1, PCIF1, PCM1, PDZD8, PELO, PEX10, PHB2, PHF23, PIK3CB, PIK3R4, PIK3R5, PIP4K2C, PITPNA, PITRM1, PKP2, PLA2G7, PLB1, PLCG1, PLD2, PLEK, PLK1, PLOD1, PLXND1, POLE4, POLR1D, PPFIBP2, PPM1A, PPP1R15B, PPP2CB, PPP2R5A, PPP5C, PRCC, PRCP, PRDM5, PRKAR1B, PRMT6, PRMT7, PROK2, PRSS57, PSMB3, PSMD11, PSMG4, PTGES, PTPRN2, PXDC1, RAB11FIP5, RAB31, RAD52, RASA4B, RASGRP3, RBM12, RBMS2, RCBTB1, RCBTB2, RCCD1, REEP1, RELA, RFWD3, RGP1, RGPD4, RIC8B, RIN1, RMDN3, RNF170, RNF185, RNH1, ROBO3, RPA3, RPH3AL, RPL17, RPL31, RRAS2, RRP12, RRP7A, RSL24D1, RSRP1, RTN1, S1PR5, SAT2, SCAPER, SCARB1, SCD5, SCO2, SCPEP1, SDK2, SEMG1, SEPTIN2, SEPTIN9, SETD2, SF1, SFXN3, SFXN4, SGMS1, SH3GL1, SIK1, SIRAL1, SIRAL2, SIRPB1, SIVA1, SKP2, SLA, SLAMF1, SLAMF8, SLC16A11, SLC16A5, SLC22A16, SLC25A3, SLC33A2, SLC67A1, SLCO3A1, SLIT1, SMIM12, SMPD2, SMYD3, SMYD4, SNRPB2, SNRPD2, SNX16, SNX25, SOCS1, SORBS2, SOS1, SOX4, SP3, SPATA20, SPATA24, SPATA7, SRR, STIL, STING1, STX3, SUCLA2, SUCO, SULT1A1, SUPT5H, SUPV3L1, SWI5, SYF2, SYS1, SYTL2, SYVN1, TAF4, TAGLN, TAPT1, TCF7L2, TENM4, TFPT, THBS3, TIGAR, TLE1, TLR6, TM2D3, TMEM14A, TMEM158, TMEM98, TMOD2, TNFRSF18, TNFRSF4, TNS1, TOR1B, TPI1, TPM1, TPM3, TRIAP1, TRIB3, TRIM38, TRIM7, TRIP12, TSPAN3, TSPO, TSPO2, TTC24, TTC4, TUBB2A, U2AF1, UBE2D2, UBQLNL, UNC93B1, UQCRC2, USP10, UTS2, VEZT, VPS13C, VPS72, WASF2, WDFY3, WDR18, WDR19, WDR26, WDR45B, WDR81, WLS, WNK1, WNT10B, XPO5, YBEY, ZBTB21, ZBTB38, ZC3H7B, ZFAND1, ZMYND10, ZMYND8, ZNF154, ZNF19, ZNF322, ZNF48, ZNF534, ZNF740, ZNF777
Column: 42003_2026_10840_MOESM5_ESM.xlsx-S14-Table_S14_Causal_Genes_clustered_into_three_PPI_modules

Genes (33): ANGEL2, ARID3B, ATG12, CA5B, CCDC134, DGKK, DUS3L, FAM174B, FAM193A, GSDMB, H4C12, HLA-DQA1, HLA-DQB1, HLA-DRB1, LPAR6, MFN2, NFATC3, NT5DC2, PACS1, PLOD1, POLR3H, PRSS21, RBM12B, SPRTN, STX18, TAF4, TEX22, TPST1, TRIM37, ZBTB16, ZNF487, ZNF558, ZNF738
Column: 42003_2026_10840_MOESM5_ESM.xlsx-S15-Unnamed_1

Genes (21): ADH7, ATOX1, CATSPERD, CENPM, EDAR, FGF10, GNL3, HLA-DQB1, MIIP, MTMR4, NEK4, OCA2, PRR22, RNF43, SEPTIN4, SPRTN, STAB1, STARD3, WDR91, ZBTB49, ZNF592
Column: 42003_2026_10840_MOESM5_ESM.xlsx-S15-Unnamed_7

Genes (198): ACAD9, ACADVL, ADCK1, ANTXR2, AP4M1, ATAD3B, ATF6, ATG12, ATG3, ATG9B, ATP1B1, ATP1B2, ATP5MC1, ATP5ME, ATP5MJ, ATP5PD, ATP6V0C, AZI2, BAG1, BAG3, BAK1, BIK, BTRC, C9orf72, CASP8, CCNY, CCR3, CCR8, CCZ1B, CD70, CD72, CDC20, CHCHD1, CLEC7A, COX4I1, COX7C, CSF3R, CSNK2A1, CTSB, CTSH, CTSK, CUL4A, CYB5R1, DNA2, DVL2, ELAPOR1, ERBB2, EXOC1, EXOC6B, EXOC7, EXOC8, FCER1A, FCGR2B, FHIT, FPR2, FZD1, FZD3, GATM, GCLC, GPD2, GPSM3, GRPEL1, GRPEL2, GSTK1, GSTM4, GSTO1, HERC1, HERC2, HLA-DMA, HLA-DQA1, HLA-DQB1, HLA-DRB1, HLA-DRB5, HSPB1, IDO1, IFNAR2, IKBKB, IKBKE, IL18RAP, IL33R, IL5RA, IRF7, ITGAX, ITGB2, KAT8, KLHL25, KLRK1, LAX1, LGALS9, LILRA6, LILRB2, LILRB3, LPIN1, MAF, MAP1LC3A, MFN2, MGST2, MICU3, MLH1, MLLT11, MRC2, MRPL27, MRPL3, MRPL33, MRPL37, MRPL45, MRPS15, MRPS30, MRPS6, MSH2, MVB12A, NBN, NDUFB2, NDUFS6, NDUFV3, NME3, NOD2, NUB1, OPA1, OPLAH, OPTN, PARP1, PHB2, PHF23, PIK3CB, PIK3R4, PIP4K2C, PLCB1, PLD2, PLK1, POR, PPP2CB, PPP5C, PRMT6, PSMB3, PSMD11, RAB19, RAD52, RAF1, RASGRP3, RELA, RMDN3, RNF168, RNF185, RNFT1, RPA3, RRAS2, SCO2, SETD2, SFXN3, SFXN4, SIRPB1, SKP2, SLAMF1, SLC25A29, SLC25A3, SLC25A30, SLC25A35, SLC25A45, SOCS1, SOS1, SOX4, SPATA33, STING1, SUPT5H, SUPV3L1, SWI5, SYVN1, TCF7L2, TIGAR, TIMM8B, TLE1, TLR1, TLR6, TMEM14A, TOMM34, TOMM7, TP53INP1, TRIB3, TRIM38, TRIP12, TRPV2, UBE2D2, UBXN2A, UQCRC2, USP10, VDR, VEGFA, VPS13C, VPS72, VTI1B, WDFY3, WDR26, WDR45B, WDR81, WNK1, WNT10B, ZBTB16
Column: 42003_2026_10840_MOESM5_ESM.xlsx-S16-Unnamed_1; 42003_2026_10840_MOESM5_ESM.xlsx-S17-Table_S17_Correlation_Heatmap_between_23_Differential_Phenotypes_and_Genes_from_4_Modules

Paper: PMC13558674 (part 3 of 3)
